Paper: PMC8260298
Source: Rummagene, which extracts columns of genes from supplementary tables. Genes are given as human symbols even where the study used another organism, and not in the table's order.

Column: 5580595.f1.docx-0-gene_symbol
Caption: Supplementary Table 1: differential expression table. The figure displays a browsable table containing the gene expression signature generated from a differential gene expression analysis. Every row of the table represents a gene; the columns display the estimated measures of differential expression. Supplementary Table 2: transcription factor enrichment analysis results. The table contains scrollable tables displaying the results of the transcription factor (TF) enrichment analysis generated using ENCODE libraries, indicating TFs whose experimentally validated targets are enriched. Supplementary Table 3: kinase enrichment analysis results. The figure contains browsable tables displaying the results of the protein kinase (PK) enrichment analysis generated using the ARCHS4 library, indicating PKs whose top coexpressed genes (according to the ARCHS4 dataset) are enriched  Click here for additional data file
Genes (47): STX1B, PFKFB4, CNGA3, PRDM6, NRIP3, ITGB8, CNTN3, SLC7A14, KCNJ10, BIN1, KDM3A, PCSK2, DNER, ACKR1, TSPAN13, DNAJC22, TMEM26, NES, SCARB1, CDC42EP1, AK5, TPCN1, S1PR3, ARHGAP18, NEFL, GABRA4, SMOX, ABCB1, FKBP5, MATN2, CERS1, ZNF311, HILPDA, TMEM132C, BST2, SLC47A1, C1QL1, CRABP1, UBD, FN1, L3MBTL3, PPP2R2B, GRB10, NREP, IL18, CPVL, VSIG2
